Source: Rummagene, which extracts columns of genes from supplementary tables. Genes are given as human symbols even where the study used another organism, and not in the table's order.

Genes (20): ADCY4 ARHGAP22 BACH2 CNN3 CUEDC1 ERCC1 ETS2 FADS2 LATS1 LCP2 LRRC27 MCF2L NECTIN2 SMAD3 SUN2 TMBIM6 TMEM220 UNC5B VARS2 ZNF385D
Column: ddaa033.nxml--Gene; supp_tables_ddaa033.xlsx-supp_table_9-Unnamed_1
Caption: reads and provided coverage for 3.6 to 3.7 million CpG sites in each sample (**Supplementary Table 1**)  Click here for additional data file

Genes (1658): A1CF A2ML1 ABAT ABCA13 ABCA8 ABCB9 ABCC6 ABHD14B ABL2 ABLIM1 ABLIM2 ABR ABTB1 ACACB ACADS ACAN ACAP3 ACE ACOX2 ACSF3 ACTN3 ACTR3B ACTR8 ACY3 ADAM11 ADAM30 ADAMTS1 ADAMTS2 ADAP1 ADAP2 ADCK2 ADCY4 ADCY8 ADCY9 ADGRB1 ADGRD2 ADGRG1 ADGRL3 ADPRS ADRA2A ADSL AFP AFTPH AGAP1 AGO3 AGPAT2 AHDC1 AHNAK2 AHRR AIRE AJM1 AJUBA AK2 AK8 AKAP13 AKAP19 AKR1D1 AKT2 ALDH1A2 ALDH1L1 ALDH3B1 ALDH4A1 ALK ALKBH4 ALOXE3 ALPK2 ALX1 ALX3 AMBRA1 AMER2 AMOTL1 AMZ1 ANGPT1 ANGPTL6 ANKFY1 ANKH ANKRD11 ANKRD13C ANKRD24 ANKRD30A ANKRD30BL ANKRD31 ANKRD9 ANO3 ANO7 ANTKMT ANTXR1 ANXA2 APBA1 APBA2 APCDD1 APLNR APLP2 APOL3 APOL5 AQP12A AQP6 ARHGAP15 ARHGAP21 ARHGAP22 ARHGAP26 ARHGAP45 ARHGEF10 ARHGEF11 ARHGEF17 ARHGEF2 ARHGEF33 ARHGEF37 ARID3A ARK2C ARL8B ARMC3 ARMC5 ARPC2 ARRDC1 ARSG ASAP2 ASB10 ASH1L ASIC2 ASPG ASPSCR1 ASRGL1 ASTN1 ASTN2 ASZ1 ATE1 ATN1 ATP2C2 ATP5F1D ATP6V1E1 ATP8B3 ATP9A AURKA AUTS2 B3GALT6 B3GNT4 B3GNT6 B3GNT8 B9D1 BABAM2 BACH1 BAG6 BAIAP2L1 BATF BATF2 BAZ2B BCAS4 BCAT1 BCKDK BCL11B BCL2 BCR BDNF BFSP2 BID BIN1 BIRC6 BLOC1S3 BLTP3B BMAL2 BMERB1 BMPER BMPR1B BRD9 BRF1 BRINP1 BRINP3 BRSK1 BTBD3 BTNL9 C17orf58 C18orf63 C2orf81 C3AR1 C3orf18 C5orf52 CA10 CABP1 CACFD1 CACNA1B CACNA1C CACNB4 CACNG7 CACNG8 CACTIN CADPS2 CAGE1 CALCOCO2 CALN1 CAMK1D CAMK4 CAMKK1 CAP1 CAPG CAPN13 CAPN5 CAPZB CARD11 CASKIN1 CASZ1 CATSPER1 CATSPERD CBFA2T3 CBY3 CCDC106 CCDC125 CCDC158 CCDC177 CCDC57 CCDC6 CCDC86 CCDC88C CCDC9B CCNI2 CCNJL CCNL2 CCNY CCR6 CCSER1 CD226 CD247 CD36 CD6 CD68 CD72 CD9 CD96 CDADC1 CDC42BPB CDH1 CDH10 CDH12 CDH15 CDH18 CDH22 CDH23 CDH4 CDH8 CDK19 CDK8 CDT1 CEACAM21 CELF4 CELSR1 CELSR3 CEMIP CEP15 CERK CES3 CFAP251 CFAP300 CFAP46 CFAP65 CFAP74 CFAP77 CFAP99 CGNL1 CHD5 CHD7 CHIT1 CHLSN CHMP6 CHN1 CHRM3 CHRNA1 CHST1 CHST11 CHST15 CIMIP6 CIMIP7 CIROZ CKMT1A CKMT1B CLASP1 CLCNKB CLDN23 CLEC16A CLHC1 CLIC4 CLK2 CLN8 CLSPN CLSTN1 CLTB CLU CLYBL CMIP CMTM5 CMYA5 CNGA3 CNNM3 CNNM4 CNOT1 CNTN4 CNTNAP2 CNTNAP3B COBL COG5 COL11A2 COL14A1 COL16A1 COL18A1 COL22A1 COL23A1 COL25A1 COL26A1 COL4A1 COL5A3 COMMD1 COMP CORIN CORO1B CPAMD8 CPLX1 CPPED1 CPSF3 CPT1A CRACDL CREB1 CREBBP CRHR1 CRISP2 CRLF1 CRMP1 CROCC CRTAC1 CRTC3 CRYL1 CSF1R CSMD1 CSPG5 CSRNP1 CSTPP1 CTBP2 CTIF CTNNA1 CTNNA2 CTNNA3 CTNS CTSZ CTTN CUEDC1 CUX2 CXXC5 CYB561 CYP4Z1 CYSTM1 CYTH1 CYTIP D2HGDH DAB2IP DACH1 DACT2 DACT3 DAPK1 DAPK2 DARS2 DCHS2 DCN DCTN1 DCUN1D2 DDX11 DDX54 DDX56 DEGS2 DENND1A DENND2A DGKA DGKG DGKZ DGLUCY DGUOK DHDDS DHX32 DIS3L2 DISP3 DLG2 DLGAP1 DLGAP4 DNAAF1 DNAH10 DNAH2 DNAH3 DNAI3 DNAI4 DNAJB4 DNAJB5 DNAJB6 DNAJC6 DOC2B DOCK3 DOCK4 DOCK5 DOCK6 DOK2 DPEP1 DPH7 DPP10 DPP6 DPPA4 DPYS DRC1 DRC7 DRC9 DSCAM DSCAML1 DTHD1 DUOX2 DUOXA2 DUS2 DUSP4 DYSF DYTN EAF1 EBF1 ECE1 EDIL3 EDNRA EFCAB13 EFHB EFNA5 EFNB2 EGFL7 EGFR EHD1 EIF1B EIF4B ELAVL3 ELFN1 ELL2 ELMO1 ENG ENO3 EPB41 EPB41L1 EPB41L2 EPB41L3 EPHA10 EPHA8 ERCC1 ERG ESPN ESRP1 ETNK2 ETV6 EVC EVX2 EXD3 EYA2 EYS FADS2 FAIM2 FAM120AOS FAM124B FAM131B FAM131C FAM169A FAM171A2 FAM174B FAM178B FAM219A FAM228A FANCL FANK1 FAT1 FBLL1 FBLN1 FBRSL1 FBXL18 FBXL19 FBXL7 FBXO2 FBXO25 FBXO32 FBXO41 FBXW4 FCER2 FCHO1 FDXR FERMT3 FGD5 FGF18 FGF21 FHAD1 FHIT FHL2 FIGNL2 FIS1 FKBP10 FKBP6 FKRP FLI1 FLYWCH1 FMN2 FNBP1 FNDC3B FOXA3 FOXC1 FOXD3 FOXD4 FOXD4L1 FOXD4L3 FOXD4L5 FOXD4L6 FOXE1 FOXF1 FOXP1 FRAT2 FRMD4A FRYL FUT3 FXN FXYD3 FZD10 FZD9 GABBR2 GABRA2 GABRB1 GABRG3 GAK GALNS GALNT11 GALNT13 GALNT18 GALNT2 GALNT9 GALNTL6 GARNL3 GAS2L2 GAS6 GATA4 GATA6 GATD1 GATD3 GBE1 GCGR GCNT2 GCSAML GFI1B GFRA3 GGA1 GGTA1 GJD4 GLB1L GLB1L2 GLI2 GLI3 GLIPR2 GLUL GLYCTK GMPR GNA14 GNAO1 GNAS GNG7 GNPAT GOLM1 GOLT1A GPA33 GPBP1 GPC5 GPM6A GPR137B GPR62 GPRC5B GPRIN1 GPSM1 GPT2 GPX4 GRAMD4 GREM1 GRIA2 GRID2IP GRIK4 GRIK5 GRIN2B GRIN2C GRK5 GRM2 GRM4 GSC2 GSDMD GSDME GSE1 GSN GTF2F2 GTF2H3 GTF2IRD1 GTF3C1 GUK1 H1-1 HABP2 HAND2 HAPLN4 HCN1 HCN2 HDAC4 HEG1 HELZ HHAT HHIPL1 HIC1 HIP1 HIPK2 HIVEP1 HIVEP2 HIVEP3 HK2 HLCS HMGCLL1 HMOX2 HNF1A HNRNPA1L2 HNRNPC HOXB3 HPN HPS1 HPS3 HS3ST3B1 HS6ST1 HSF1 HSPA12A HSPA2 HTR1E HTR3B HTRA3 HYCC2 HYDIN ICAM5 ID4 IFFO1 IFFO2 IFT22 IGF1R IGF2BP2 IGFBP5 IGHMBP2 IGSF10 IGSF9B IHO1 IKBKE IL10RB IL12RB2 IL17REL IL20RB IL27RA IL34 IL37 IL4I1 IL6ST ILKAP IMMP2L IMPA2 INAFM1 INF2 INHBB INPP5D INPP5F INPP5J INTS9 IP6K3 IPPK IQCE IQSEC3 IQUB IRAG1 IRF2 IRF4 IRS1 IRX2 IRX4 ISG20 ITGA11 ITGA9 ITIH5 ITPK1 ITPKB ITPRIPL2 JAKMIP1 JAM3 JAZF1 JCAD JPH3 JUP KANSL1 KAZALD1 KAZN KBTBD11 KCNA1 KCNA3 KCNA4 KCNA7 KCNAB2 KCNC1 KCND2 KCND3 KCNG3 KCNG4 KCNH2 KCNH3 KCNIP1 KCNIP3 KCNJ1 KCNJ15 KCNJ6 KCNK2 KCNK3 KCNN1 KCNQ1 KCNQ2 KCNQ3 KCNQ4 KCNS1 KCNT1 KCTD1 KCTD11 KDM4B KDM6B KIAA0319L KIAA1217 KIAA1614 KIF17 KIF1A KIF1B KIF26B KIRREL2 KIRREL3 KLC1 KLF11 KLF14 KLF2 KLHDC8B KLHL12 KLHL35 LAG3 LARGE1 LARP4 LCN2 LCP2 LDLRAD3 LEFTY1 LGR6 LHPP LHX3 LHX4 LHX8 LHX9 LIF LIG1 LILRA6 LIMD1 LIMS1 LIPA LIX1 LMAN1L LMCD1 LMO1 LONRF2 LOXL4 LPXN LRMDA LRP1 LRP11 LRP3 LRRC25 LRRC27 LRRC31 LRRC43 LRRC4C LRRK1 LSM12 LTBP1 LTBP3 LUZP1 LY6K LYPD2 LYPD6 LYRM4 LZTS3 MACF1 MACO1 MACROD1 MAD1L1 MAD2L2 MAFG MAGI1 MAGI2 MAJIN MAML3 MAN1C1 MAP2K5 MAP3K13 MAP3K6 MAP3K8 MAP4K1 MAP4K4 MAP6D1 MAPK8IP3 MAPKAP1 MARCHF11 MARCHF2 MARCKS MARK3 MARK4 MAST3 MAST4 MBNL2 MBP MBTPS1 MCC MCF2L MDFIC MDGA1 MDN1 MECOM MED12L MED19 MEGF6 MEIOC MEIS1 MEIS3 METRNL METTL24 METTL27 MEX3A MFRP MGAT4B MGAT5B MGLL MGRN1 MICALL1 MICU2 MIDEAS MIPEP MIS18BP1 MIXL1 MKRN1 MLC1 MLLT1 MLNR MMACHC MMD2 MMP23B MMP28 MN1 MOB2 MOB3A MOG MOGAT3 MORN1 MOV10L1 MPND MPO MPPED1 MPPED2 MRAS MRI1 MRPL24 MS4A15 MSH3 MSI1 MSI2 MST1 MTA3 MTCL1 MTF1 MTHFD1 MTHFD1L MTHFR MTSS1 MUC12 MUC4 MUC5B MUC6 MYADM MYBL2 MYF5 MYF6 MYG1 MYH11 MYH9 MYL5 MYLK MYO15A MYO16 MYO1D MYO1E MYO5B MYO5C MYO6 MYO7A MYOD1 MYT1L NALF1 NANOS3 NARS2 NAT16 NBPF15 NCAM1 NCAM2 NCDN NCK2 NCOA5 NCOR1 NCOR2 NCS1 NDUFA10 NDUFS4 NECTIN2 NEK6 NEURL1 NEURL1B NEUROD4 NF2 NFASC NFATC1 NFE2 NFIA NFIB NFIC NFIX NHLRC1 NIBAN2 NIBAN3 NINJ2 NINL NKAIN3 NKX6-1 NKX6-2 NLRP6 NMT1 NOCT NOD1 NOL9 NOMO3 NOSTRIN NOTCH1 NPAS2 NPDC1 NPFFR1 NPHP4 NPRL2 NPTX2 NR1H3 NR2E1 NR2F1 NR2F2 NR5A2 NRG1 NRG2 NRG3 NRP1 NRXN1 NRXN2 NRXN3 NSMCE1 NTF3 NTM NTN1 NTRK2 NTRK3 NTSR1 NUP210L NXPH1 OAT OBSCN OLFM2 OPCML OPRL1 OPRM1 OSBPL10 OSBPL1A OSR1 OSR2 OTUD7A OTUD7B OTX2 P2RX1 P2RX4 P2RY6 PABPC1L PACS1 PACS2 PAFAH1B1 PAH PALLD PALM PALM2AKAP2 PALM3 PAN2 PAPPA2 PAQR3 PAQR5 PARD6B PARM1 PARP10 PARP16 PARP3 PARVG PAX1 PAX3 PAX9 PBX1 PC PCDH10 PCDH15 PCDH8 PCDHB1 PCDHB10 PCDHB12 PCDHB14 PCDHB2 PCDHB3 PCDHB4 PCDHB5 PCDHGA1 PCGF3 PCNX2 PCSK2 PDE10A PDE1C PDE2A PDE4C PDE9A PDGFB PDGFRA PDIA4 PDLIM4 PDPK1 PDXDC1 PDXK PDZD2 PEAR1 PEBP4 PEPD PER3 PEX5L PFKP PFN1 PHACTR1 PHACTR3 PHACTR4 PHAX PHF21A PHF21B PHF23 PHOX2B PHRF1 PIEZO1 PIEZO2 PIK3CB PIK3CD PIK3R3 PIK3R5 PIK3R6 PILRB PIP4K2A PITPNM2 PITX1 PITX2 PIWIL3 PKD1 PKD1L2 PKDREJ PKIG PKLR PKN2 PKNOX2 PLAT PLCL1 PLEC PLEKHA7 PLEKHB2 PLEKHF1 PLEKHG5 PLEKHG6 PLEKHH3 PLOD1 PLPP3 PLVAP PLXDC2 PLXNA4 PLXNB2 PMEPA1 PMM1 PMS2 PNKD PNLIP PNMA2 PNPLA1 POGK POU2F2 PPARG PPARGC1A PPARGC1B PPFIA1 PPFIA3 PPFIBP1 PPIP5K1 PPM1F PPM1J PPM1K PPP1CB PPP1R13B PPP1R13L PPP1R14A PPP1R18 PPP2R2A PPP2R2C PPT1 PRDM11 PRDM14 PRDM15 PRDM16 PRDM4 PRDM6 PRELID3A PREX1 PREX2 PRKAG2 PRKCA PRKCQ PRKCZ PRKG1 PRKG2 PRKN PRMT8 PROS1 PRPH2 PRR20D PRRT1 PRRT4 PRRX2 PRSS3 PRSS56 PSAP PSD2 PSD3 PSMB7 PSPC1 PSPH PTDSS2 PTGER1 PTGR1 PTGS1 PTGS2 PTH1R PTK2 PTK6 PTK7 PTPRH PTPRJ PTPRN PTPRN2 PTPRO PTPRS PWWP2B PXDC1 PXDN PXDNL PYGM R3HDM1 RAB10 RAB11FIP3 RAB11FIP4 RAB31 RAB36 RAB3B RAB40C RABGAP1 RABGAP1L RAD51B RAD52 RAD9B RADIL RAI1 RALGDS RAMP1 RANBP17 RAP1GAP2 RAPGEF3 RARRES1 RASA4 RASA4B RASD1 RASD2 RASEF RASGEF1C RASGRF1 RASGRF2 RASL10A RASSF10 RASSF5 RASSF8 RAVER1 RBBP8NL RBFOX1 RBMS3 RBP7 RBPMS RBPMS2 RCAN1 RCC1 RCC2 RCOR3 RERE RFX2 RGMA RGPD8 RGR RGS12 RGS20 RGS3 RHBDL3 RHOA RICTOR RIMBP2 RIMBP3C RIN2 RIN3 RIPOR3 RIT2 RMI2 RMND5A RND2 RNF103-CHMP3 RNF11 RNF121 RNF130 RNF150 RNF166 RNF17 RNF170 RNF220 ROBO2 ROBO3 RPGRIP1 RPH3AL RPS24 RPS6KA2 RPTOR RRAGD RRAS RUBCN RUBCNL RUSC2 RXRA RYR1 RYR2 SAE1 SAFB SAMD1 SAMD11 SAMD14 SAMD4A SATB1 SATB2 SBNO1 SBNO2 SCART1 SCG3 SCGN SCN1B SCP2 SDCCAG8 SDHB SDK1 SDK2 SEC14L5 SEC61A1 SELENON SELENOW SEMA3D SEMA6A SEMA6C SEMA6D SENP2 SENP5 SEPTIN10 SEPTIN9 SERPINB8 SERPINF1 SET SFI1 SFMBT2 SFRP1 SFT2D1 SGCZ SH2B1 SH2D4B SH3PXD2A SHANK2 SHC2 SHH SHISA4 SHISA5 SIAH1 SIL1 SIM1 SIN3B SIPA1L3 SIRPA SKI SKP2 SLC11A1 SLC12A5 SLC12A7 SLC17A7 SLC1A2 SLC1A4 SLC1A7 SLC22A11 SLC22A14 SLC24A3 SLC25A33 SLC25A45 SLC29A4 SLC2A12 SLC2A3 SLC32A1 SLC34A1 SLC37A1 SLC38A1 SLC39A11 SLC49A3 SLC4A5 SLC4A7 SLC7A2 SLC9A9 SLCO1B3 SLCO3A1 SLIT1 SLIT3 SLITRK5 SMAD3 SMAD6 SMAD7 SMG6 SMIM1 SMIM17 SMO SMOX SMYD3 SNAI1 SNTB1 SNTB2 SNTG2 SNX10 SNX6 SNX9 SOD3 SOHLH1 SORBS1 SORBS2 SORBS3 SORCS2 SOWAHA SOX11 SOX12 SOX17 SOX18 SOX4 SOX6 SOX9 SP8 SP9 SPACA1 SPATA13 SPDEF SPEF1 SPEG SPHKAP SPIDR SPIRE2 SPNS2 SPOCD1 SPON1 SPRYD3 SPTBN4 SRC SRCIN1 SREBF1 SRF SRL SRSF5 SSBP3 SSPN ST13 ST14 ST3GAL3 ST3GAL4 ST6GAL2 ST6GALNAC3 ST8SIA3 STARD13 STARD3 STAU1 STEAP1B STIL STIP1 STK10 STK24 STPG1 STX8 STYK1 SULF1 SULT1A2 SULT4A1 SUN2 SUSD3 SVIL SYCP1 SYCP2L SYN3 SYNDIG1 SYNE1 SYNPO SYNRG SYT10 SYT5 SYT7 TAB2 TACC1 TACC2 TAF12 TAFA2 TAFA4 TAFA5 TAL1 TANGO2 TAOK3 TAT TBATA TBC1D1 TBC1D22A TBC1D3 TBKBP1 TBR1 TBX1 TBX15 TBX21 TBX4 TBXAS1 TCEA2 TCF12 TCF25 TCF3 TCF4 TCF7L1 TCHH TCHP TCL1A TCP11L1 TDRD10 TEAD2 TEAD3 TECR TELO2 TENM2 TENM3 TENM4 TESPA1 TET3 TEX30 TFAP2B TFAP2D TFDP2 TGFB2 TGFB3 THOC1 THRA THSD4 TJP1 TJP3 TK2 TLE2 TLE6 TLK1 TLK2 TLN1 TLX2 TMBIM6 TMC1 TMC7 TMEFF2 TMEM107 TMEM119 TMEM121B TMEM131 TMEM131L TMEM163 TMEM177 TMEM185B TMEM201 TMEM229B TMEM232 TMEM236 TMEM259 TMEM40 TMEM63A TMEM88 TMEM92 TMF1 TMX1 TNFAIP2 TNFRSF8 TNFRSF9 TNIK TNK2 TNRC6B TNS1 TNS2 TNS3 TOLLIP TOM1L1 TP53BP1 TP53TG3 TP53TG3B TPCN1 TPD52L2 TPGS1 TPP1 TPST1 TPTE TRAPPC10 TRAPPC9 TRIL TRIM25 TRIM54 TRIP4 TRMO TRPC7 TRPM3 TRPM4 TRPV3 TSC22D4 TSPAN11 TSPAN16 TSPAN4 TSPYL5 TSR3 TSSK6 TTBK1 TTC28 TTC34 TTC7B TTF1 TTLL12 TTYH1 TUBA1C TUBB3 TUSC3 TVP23A TVP23C-CDRT4 TWIST2 UBASH3B UBE2K UBE4B UBLCP1 UGCG UMODL1 UNC13C UNC45B UNC5B UNC80 UNKL UQCC4 USP39 USP7 UST UXS1 VARS2 VAV2 VCF1 VDAC1 VDR VEZT VGLL2 VIPR2 VSTM2B VSX2 VTCN1 VWA1 VWA3A VWA5A VWF WDFY1 WDR1 WDR27 WDR82 WEE1 WFDC1 WNT6 WNT7B WSCD2 WWC1 XKR7 XRCC3 XRN2 XRRA1 XXYLT1 XYLT1 YWHAE ZAR1 ZBTB16 ZBTB37 ZBTB46 ZBTB7A ZBTB7B ZBTB7C ZC3H3 ZC3HAV1 ZEB2 ZFHX3 ZFP42 ZFPM1 ZFYVE21 ZFYVE9 ZGLP1 ZGPAT ZIC1 ZIC4 ZIC5 ZMIZ1 ZMYND8 ZNF22 ZNF232 ZNF263 ZNF274 ZNF331 ZNF385D ZNF395 ZNF398 ZNF423 ZNF469 ZNF521 ZNF536 ZNF578 ZNF587 ZNF589 ZNF606 ZNF613 ZNF618 ZNF653 ZNF664-RFLNA ZNF746 ZNF787 ZNF791 ZNF862 ZNF880 ZNF91 ZNF99 ZNRF1 ZNRF3 ZPLD1 ZSWIM5 ZYG11A
Column: supp_tables_ddaa033.xlsx-supp_table_2-Unnamed_20
Caption: reads and provided coverage for 3.6 to 3.7 million CpG sites in each sample (**Supplementary Table 1**)  Click here for additional data file

Genes (386): AADAT ABAT ABCA13 ABCA3 ABLIM1 ABTB1 ACOT2 ACOT7 ADAP1 ADCYAP1 ADGRD2 ADGRG1 ADGRG6 AGRN ALDH3A2 ALDH3B1 ANHX ANK3 ANKRD30B ARAP3 ARHGEF1 ARHGEF10 ASAP3 ASB6 ASCL5 ASL ASZ1 ATP13A2 ATP5MJ AVPI1 BACH2 BARHL2 BCR BDNF BOK BRD3 BRINP1 C19orf25 C1orf198 C2CD4A CACNA1B CBLN2 CCDC42 CCL22 CD58 CEBPB CELF4 CENPF CENPL CFAP251 CFAP65 CFAP97D1 CHMP6 CHN2 CHRM5 CHST15 CKMT1B CLDN6 CLK2 CLMN CMYA5 CNPY2 CNTN4 CNTNAP5 COMP COPG1 CRACDL CRCP CRHR1 CRISP2 CSPG5 CSRNP1 CSTF1 CTPS1 CYB561D2 CYTH1 DCXR DDO DEPTOR DGAT1 DHX30 DHX40 DLGAP1 DLK1 DNAJC6 DPP6 DRAM1 DSP DVL3 EIF2B1 EIF3L EMP2 ENO4 EPB41L1 EPHA10 ERBB4 ERCC1 ERRFI1 ETS2 EXOC3L2 FAM169A FAM184B FAM228A FANK1 FBXL19 FDXR FGF11 FHL2 FIS1 FNBP1 FOXD4 FOXD4L1 FOXD4L3 FOXG1 FOXI1 FOXJ1 FXN GABRA2 GAL GATAD1 GCM2 GIGYF2 GLB1L GPAT4 GPR158 GPR78 GPSM1 GRIA2 GRIN2B GRM2 HACD4 HBQ1 HFM1 HIF3A HIKESHI HMGCL HNRNPC HOMER2 HOXB5 HOXD10 HR ID4 IDO1 IFITM10 IFT38 IFT80 IGSF10 IL27 INAVA INF2 INPP5B INPP5J IPCEF1 IQSEC3 IRAG1 IRAK2 IRX4 ISM2 KAZALD1 KCNIP4 KCNK2 KCNS2 KEAP1 KIAA0319L KLF14 KLHL12 LAG3 LAMB2 LATS1 LCP2 LHX8 LONP2 LRRC15 LUZP1 LYPD6 LZTS2 MAFG MARCHF11 MEAK7 MEIOC MIGA1 MLXIP MMP15 MOV10L1 MPPED2 MRPL38 MRPL44 MS4A10 MTHFD1 MTRES1 MYADM MYF5 NALF1 NBPF8 NCOA5 NEFM NEURL1 NEUROD4 NFIX NIBAN3 NINJ2 NOSTRIN NPAS2 NR2F2 NRARP NRIP3 NT5C3B NT5DC1 NWD1 OCLN OPRL1 OVOL1 OXT P3H4 PABPC4L PAK4 PALM PAX3 PBX1 PCDHA5 PCDHA8 PCDHGA1 PCDHGB6 PDE4C PDIA2 PER3 PHKG1 PIM3 PITPNA PIWIL4 PKDREJ PLEC PLEKHG5 PLK3 PLXDC2 PLXND1 POC5 PON2 POTEJ POU4F2 PRDM13 PRLHR PRND PRR35 PSMD4 PTGS1 PTK6 PTPN2 PTPN20 PTPN7 PTPRN PTPRN2 PXDNL PYCR1 RAB11FIP2 RAD52 RAD9A RALGDS RAPGEF3 RASGRP4 RBFOX1 RCSD1 REEP4 RGS3 RIPPLY3 RNF207 RNF212 RNF32 RNF39 ROBO2 RPS6KA1 RRP9 RUBCNL SBK3 SCAP SCGN SCN1B SDF4 SECTM1 SHE SHMT2 SIM1 SIRT5 SLC16A1 SLC16A12 SLC1A4 SLC22A16 SLC25A45 SLC27A3 SLC30A8 SLC37A1 SLC37A3 SLC6A6 SLCO1B3 SLFN13 SLITRK3 SMAD3 SMARCD1 SMIM17 SMU1 SNX16 SNX33 SNX4 SNX9 SORBS2 SOWAHC SOX11 SOX30 SPAG6 SPINT1 SQSTM1 SRARP ST3GAL6 STAT6 STEAP1 STK11 STON2 STPG1 STRN4 SULT1A2 SULT4A1 SUMO2 SYCE1 SYCP1 SYNE1 SYT14 TAF1B TAL1 TASOR TBX20 TBX4 TCL1A TERT TET3 TGIF2 THRA THSD7A TIAM1 TJP1 TM2D3 TMC7 TMED2 TMEM131 TMEM179 TMEM220 TNS3 TOLLIP TOP6BL TP53BP2 TP53TG3 TP53TG3B TPTE TRAF4 TRPV3 TSC22D4 TTC12 TWIST2 UBE2L3 UCN UNC13D UPK1B USP39 USP42 USP6 UXS1 VCAN VGLL2 WDR43 WNK4 XKR4 ZFP42 ZIC1 ZIC4 ZIK1 ZMYND8 ZNF283 ZNF331 ZNF443 ZNF467 ZNF534 ZNF550 ZNF595 ZNF613 ZNF713 ZNF880 ZYX
Column: supp_tables_ddaa033.xlsx-supp_table_2-Unnamed_21
Caption: reads and provided coverage for 3.6 to 3.7 million CpG sites in each sample (**Supplementary Table 1**)  Click here for additional data file

Genes (296): A2ML1 ABCA13 ACTR3B ADAM30 ADCK2 ADCY4 ADGRD2 ADRA2A AJM1 AJUBA ALDH4A1 AMER2 ANGPTL6 ANKRD9 ANTKMT APLNR AQP6 ARHGDIG ARHGEF33 ARPC2 AUTS2 B3GALT6 B3GNT6 B3GNT8 B9D1 BCKDK BCL6 BLOC1S3 C2orf81 CACNA1B CACNG7 CAPN13 CASKIN1 CASZ1 CATSPER1 CBY3 CCDC106 CCDC177 CCDC9B CCNI2 CD68 CD8A CDC50B CELSR1 CELSR3 CFAP46 CFAP65 CHD7 CHIT1 CKMT1A CKMT1B CLDN23 CMYA5 CNTNAP3B COL16A1 COL18A1 COL22A1 COL25A1 COL4A1 COL5A3 COMP CRACDL CRMP1 CSF1R CSPG5 CTSZ CYTIP DACT3 DCHS2 DCTN1 DDX11 DISP3 DNAH3 DUOX2 DUOXA2 EGFL7 EIF1B EPHA10 EPHA8 ESRP1 EVX2 FAM120AOS FAM124B FAM171A2 FBLL1 FBXL19 FBXO2 FBXO41 FCER2 FGD5 FHL2 FKBP10 FOXC1 FOXD3 FOXD4 FOXD4L1 FOXD4L3 FOXD4L5 FOXD4L6 FOXE1 FUT4 FZD10 GAS2L2 GATA6 GJD4 GPR62 GPX4 GRAMD4 GRIN2C GSDMD H1-1 HAND2 HAPLN4 HCN1 HIC1 HSPA2 ICAM5 IL17REL IL20RB IL37 IL4I1 IMPA2 INHBB IQCE IQSEC3 IRS1 ISG20 ITPK1 ITPKB ITPRIPL2 KCNA1 KCNA3 KCNA7 KCNC1 KCNG3 KCNH2 KCNK3 KCNS1 KCTD11 KDM6B KLF14 KLHDC8B KLHL35 LEFTY1 LIMD1 LZTS3 MAP3K6 MAP4K1 MARCHF11 MARCKS MAST4 MDGA1 MEIS3 MEX3A MFRP MIDEAS MLNR MMACHC MMP23B MN1 MPO MPPED1 MST1 MUC12 MYF6 MYO16 MYOD1 NBPF15 NBPF9 NEURL1 NEURL1B NFE2 NFIX NHLRC1 NKX6-1 NKX6-2 NPFFR1 NR1H3 NR2E1 NRG1 NSMCE1 OBSCN OSR2 OTUD7A PALM3 PAX1 PCDH10 PCDH8 PCDHA11 PCDHA12 PCDHA13 PCDHA4 PCDHA5 PCDHA6 PCDHA8 PCDHB1 PCDHB10 PCDHB12 PCDHB14 PCDHB2 PCDHB3 PCDHB4 PCDHB5 PCDHGA1 PCDHGA12 PCDHGA2 PCDHGA4 PCDHGA5 PCDHGA8 PCDHGA9 PCDHGB1 PCDHGB2 PCDHGB5 PCDHGC3 PFN1 PHACTR1 PKD1L2 PKDREJ PKLR PLEKHG5 POGK PPP1R13L PPP1R18 PRKG2 PRRT4 PRSS56 PTGS1 PTPRN PXDNL PYGM RASEF RASL10A RASSF10 RBBP8NL RGS3 RIMBP3C RUSC1 SAMD14 SCART1 SELENON SERPIND1 SERPINF1 SHH SLC17A7 SLC1A2 SLC32A1 SLC34A1 SLC49A3 SLITRK5 SMG6 SOD3 SOHLH1 SORBS3 SOWAHA SOX11 SPACA1 SPEF1 SPEG SPRYD3 SPTBN4 SRCIN1 STARD10 SULT4A1 SYT5 TAT TBKBP1 TBR1 TBXAS1 TCEA2 TCHH TELO2 TET3 TLE6 TMEM121B TMX1 TNS1 TP53TG3B TPGS1 TPP1 TRIL TRMO TSPYL5 TSR3 TTBK1 TUSC3 VARS2 VSTM2B WEE1 ZAR1 ZBTB37 ZFYVE21 ZIC1 ZNF22 ZNF263 ZNF469 ZYG11A
Column: supp_tables_ddaa033.xlsx-supp_table_2-Unnamed_22
Caption: reads and provided coverage for 3.6 to 3.7 million CpG sites in each sample (**Supplementary Table 1**)  Click here for additional data file

Genes (451): A2ML1 ABAT ABCA13 ACAP3 ACSF3 ACTR3B ADAM30 ADCK2 ADCY4 ADGRD2 ADRA2A AJM1 AJUBA ALDH1A2 ALDH1L1 ALDH4A1 AMER2 AMZ1 ANGPTL6 ANKH ANKRD9 ANTKMT APC2 APLNR AQP6 ARHGDIG ARHGEF33 ARPC2 ASZ1 ATP5F1D ATP8B3 AUTS2 B3GALT6 B3GNT6 B3GNT8 B9D1 BCKDK BCL6 BIN1 BLOC1S3 BRINP1 BTBD3 C2orf81 CACNA1B CACNG7 CAMK2N2 CAPN13 CASKIN1 CASZ1 CATSPER1 CBY3 CCDC106 CCDC177 CCDC9B CCNI2 CCNL2 CD68 CD8A CDC50B CDKN2A CELF4 CELSR1 CELSR3 CFAP46 CFAP65 CHD5 CHD7 CHIT1 CHRM5 CIROZ CKMT1A CKMT1B CLDN23 CLYBL CMYA5 CNGA3 CNTNAP3B COL16A1 COL18A1 COL22A1 COL25A1 COL4A1 COL5A3 COMP CPLX1 CRACDL CRISP2 CRMP1 CSF1R CSPG5 CTSD CTSZ CYB561 CYTIP DACT3 DCHS2 DCTN1 DDX11 DGKA DHDDS DHX32 DISP3 DNAH3 DNAJC6 DUOX2 DUOXA2 DUSP4 EDNRA EFNB2 EGFL7 EIF1B EPHA10 EPHA8 ESRP1 ETNK2 EVX2 FAIM2 FAM120AOS FAM124B FAM131B FAM171A2 FANK1 FBLL1 FBXL19 FBXO2 FBXO41 FCER2 FDXR FGD5 FHL2 FIGNL2 FKBP10 FOXC1 FOXD3 FOXD4 FOXD4L1 FOXD4L3 FOXD4L5 FOXD4L6 FOXE1 FOXF1 FRAT2 FZD10 FZD9 GABRA2 GAS2L2 GATA4 GATA6 GBGT1 GCM2 GJD4 GLI2 GNAS GPR62 GPR78 GPSM1 GPT2 GPX4 GRAMD4 GRIA2 GRIN2C GRM2 GSDMD H1-1 HAND2 HAPLN4 HCN1 HEG1 HIC1 HIF3A HIVEP3 HPS3 HSPA2 HTR1E HYDIN ICAM5 ID4 IL17REL IL20RB IL37 IL4I1 IMPA2 INAFM1 INHBB INPP5J IQCE IQSEC3 IRAG1 IRS1 ISG20 ITPK1 ITPKB ITPRIPL2 KAZALD1 KBTBD11 KCNA1 KCNA3 KCNA7 KCNC1 KCNG3 KCNH2 KCNIP3 KCNJ15 KCNJ6 KCNK3 KCNS1 KCTD1 KCTD11 KDM6B KLF14 KLF2 KLHDC8B KLHL35 LAG3 LCN2 LEFTY1 LHX8 LIMD1 LMO1 LRRC25 LRRC27 LYPD6 LZTS3 MACF1 MAP3K6 MAP4K1 MAPK8IP3 MARCHF11 MARCKS MAST4 MDGA1 MEIS3 MEX3A MFRP MIDEAS MLC1 MLNR MMACHC MMP23B MN1 MPO MPPED1 MS4A15 MSI1 MST1 MUC12 MYF5 MYF6 MYO16 MYOD1 NAT16 NBPF15 NBPF20 NEURL1 NEURL1B NEUROD4 NFATC1 NFE2 NFIX NHLRC1 NKX6-1 NKX6-2 NMT1 NOSTRIN NPFFR1 NPRL2 NR1H3 NR2E1 NR2F2 NRG1 NSMCE1 OBSCN OPRL1 OPRM1 OSR2 OTUD7A OTUD7B PALM3 PAN2 PARP16 PAX1 PAX3 PCDH10 PCDH8 PCDHA11 PCDHA12 PCDHA13 PCDHA4 PCDHA5 PCDHA6 PCDHA8 PCDHB1 PCDHB10 PCDHB12 PCDHB14 PCDHB2 PCDHB3 PCDHB4 PCDHB5 PCDHGA1 PCDHGA12 PCDHGA2 PCDHGA4 PCDHGA5 PCDHGA8 PCDHGA9 PCDHGB1 PCDHGB2 PCDHGB5 PCDHGC3 PDLIM4 PER3 PEX5L PFN1 PHACTR1 PHF21A PHKG1 PITPNM2 PITX1 PITX2 PKD1L2 PKDREJ PKIG PKLR PLEKHG5 PLXDC2 POGK PPP1R13L PPP1R18 PRKG2 PRRT4 PRSS56 PTGS1 PTK6 PTPRN PXDNL PYGM RAB11FIP3 RAB36 RAD52 RAPGEF3 RASD1 RASEF RASL10A RASSF10 RBBP8NL RGS3 RIMBP3C ROBO2 ROBO3 RUBCNL RUSC1 SAMD14 SCART1 SCG3 SCGN SDK1 SELENON SERPIND1 SERPINF1 SFRP1 SHH SLC11A1 SLC17A7 SLC1A2 SLC32A1 SLC34A1 SLC49A3 SLIT1 SLITRK5 SMG6 SOD3 SOHLH1 SORBS3 SOWAHA SOX11 SOX12 SOX18 SOX4 SOX9 SP8 SPACA1 SPEF1 SPEG SPRYD3 SPTBN4 SRCIN1 SREBF1 STARD10 STARD3 STPG1 SULT4A1 SYCP1 SYT5 TAF12 TAFA4 TAT TBKBP1 TBR1 TBXAS1 TCEA2 TCHH TCL1A TDRD10 TELO2 TENM4 TET3 TFAP2D TLE6 TLX2 TMC7 TMEM107 TMEM119 TMEM121B TMEM185B TMEM88 TMX1 TNFAIP2 TNK2 TNS1 TP53TG3 TP53TG3B TPGS1 TPP1 TPTE TRIL TRMO TSPYL5 TSR3 TSSK6 TTBK1 TUSC3 UBE2V1 UNC5B UNKL UXS1 VARS2 VAV2 VSTM2B VWA1 WEE1 ZAR1 ZBTB37 ZEB2 ZFYVE21 ZIC1 ZNF22 ZNF263 ZNF469 ZNF589 ZYG11A
Column: supp_tables_ddaa033.xlsx-supp_table_2-Unnamed_23
Caption: reads and provided coverage for 3.6 to 3.7 million CpG sites in each sample (**Supplementary Table 1**)  Click here for additional data file

Genes (1386): A1CF ABAT ABCA8 ABCB9 ABCC6 ABHD14B ABL2 ABLIM1 ABLIM2 ABR ABTB1 ACACB ACADS ACAN ACAP3 ACE ACOX2 ACTN3 ACTR8 ACY3 ADAM11 ADAMTS1 ADAMTS2 ADAP1 ADAP2 ADCY4 ADCY8 ADCY9 ADGRB1 ADGRG1 ADGRL1 ADGRL3 ADPRS ADSL AFP AFTPH AGAP1 AGO3 AGPAT2 AHDC1 AHNAK2 AHRR AIRE AK2 AK8 AKAP13 AKAP19 AKR1D1 AKT2 ALDH1A2 ALDH1L1 ALDH3B1 ALK ALKBH4 ALOXE3 ALPK2 ALX1 ALX3 AMBRA1 AMOTL1 ANGPT1 ANGPTL6 ANKFY1 ANKRD11 ANKRD13C ANKRD24 ANKRD30A ANKRD30BL ANKRD31 ANKRD34C ANO3 ANO7 ANTXR1 ANXA2 APBA1 APBA2 APCDD1 APLP2 APOL3 APOL5 AQP12A AQP6 ARAP1 ARHGAP15 ARHGAP21 ARHGAP22 ARHGAP26 ARHGAP45 ARHGEF10 ARHGEF11 ARHGEF17 ARHGEF2 ARHGEF37 ARID3A ARK2C ARL8B ARMC3 ARMC5 ARPC1A ARRDC1 ARSG ASAP2 ASB10 ASH1L ASIC2 ASPG ASPSCR1 ASRGL1 ASTN1 ASTN2 ATE1 ATN1 ATP2C2 ATP6V1E1 ATP8B3 ATP9A AURKA AUTS2 B3GNT4 B9D1 BABAM2 BACH1 BAG6 BAIAP2L1 BATF BATF2 BAZ2B BCAS4 BCAT1 BCL11B BCL2 BCL2L2 BCR BDNF BFSP2 BID BIN1 BIRC6 BLTP3B BMAL2 BMERB1 BMPER BMPR1B BRD9 BRF1 BRINP3 BRSK1 BTBD3 BTNL9 C17orf58 C18orf63 C19orf25 C3AR1 C3orf18 C5orf52 CA10 CABP1 CACFD1 CACNA1B CACNA1C CACNB4 CACNG8 CACTIN CADPS2 CAGE1 CALCOCO2 CALN1 CAMK1D CAMK4 CAMKK1 CAP1 CAPG CAPN13 CAPN5 CAPZB CARD11 CASZ1 CATSPERD CBFA2T3 CCDC125 CCDC158 CCDC57 CCDC6 CCDC86 CCDC88C CCNJL CCNY CCR6 CCSER1 CD226 CD247 CD36 CD6 CD72 CD9 CD96 CDADC1 CDC42BPB CDH1 CDH10 CDH12 CDH15 CDH18 CDH22 CDH23 CDH4 CDH8 CDK19 CDK8 CDT1 CEACAM21 CELF4 CELSR1 CEMIP CEP15 CERK CES3 CFAP251 CFAP300 CFAP74 CFAP77 CFAP99 CGNL1 CHD5 CHIT1 CHLSN CHMP6 CHN1 CHRM3 CHRNA1 CHST1 CHST11 CHST15 CIMIP6 CIMIP7 CLASP1 CLCNKB CLEC16A CLHC1 CLIC4 CLK2 CLN8 CLSPN CLSTN1 CLTB CLU CMIP CMTM5 CNGA3 CNNM3 CNNM4 CNOT1 CNTN4 CNTNAP2 CNTNAP3B COA8 COBL COG5 COL11A2 COL14A1 COL16A1 COL18A1 COL22A1 COL23A1 COL25A1 COL26A1 COMMD1 CORIN CORO1B CPAMD8 CPPED1 CPSF3 CPT1A CREB1 CREBBP CRHR1 CRISP2 CRLF1 CRMP1 CROCC CRTAC1 CRTC3 CRYL1 CSF1R CSMD1 CSPG5 CSRNP1 CSTPP1 CTBP2 CTIF CTNNA1 CTNNA2 CTNNA3 CTNS CTTN CUEDC1 CUX2 CXXC5 CYP4Z1 CYSTM1 CYTH1 CYTIP D2HGDH DAB2IP DACH1 DACT2 DAPK1 DAPK2 DARS2 DCN DCTN1 DCUN1D2 DDX54 DDX56 DEGS2 DENND1A DENND2A DGKA DGKG DGKZ DGLUCY DGUOK DHX32 DIS3L2 DLG2 DLGAP1 DLGAP4 DNAAF1 DNAH10 DNAH2 DNAI3 DNAI4 DNAJB4 DNAJB5 DNAJB6 DNAJC6 DOC2B DOCK3 DOCK4 DOCK5 DOCK6 DOK2 DPEP1 DPH7 DPP10 DPP6 DPPA4 DPYS DRC1 DRC7 DRC9 DSCAM DSCAML1 DTHD1 DUS2 DUSP4 DYSF DYTN EAF1 EBF1 ECE1 ECE2 EDIL3 EFCAB13 EFHB EFNA5 EGFL7 EGFR EHD1 EIF4B ELAVL3 ELFN1 ELL2 ELMO1 ENG ENO3 EPB41 EPB41L1 EPB41L2 EPB41L3 EPHA10 ERCC1 ERG ESPN ETV6 EVC EVX2 EXD3 EYA2 EYS FADS2 FAM131B FAM131C FAM169A FAM171A2 FAM174B FAM178B FAM219A FAM228A FANCL FANK1 FAT1 FBLN1 FBRSL1 FBXL18 FBXL19 FBXL7 FBXO2 FBXO25 FBXO32 FBXW4 FCHO1 FDXR FERMT3 FGF18 FGF21 FHAD1 FHIT FHL2 FIS1 FKBP6 FKRP FLI1 FLYWCH1 FMN2 FNBP1 FNDC3B FOXA3 FOXP1 FRMD4A FRYL FUT3 FXN FXYD3 GABBR2 GABRA2 GABRB1 GABRG3 GAK GALNS GALNT11 GALNT13 GALNT18 GALNT2 GALNT9 GALNTL6 GARNL3 GAS2L2 GAS6 GATA4 GATD1 GATD3 GBE1 GCGR GCNT2 GCSAML GFI1B GFRA3 GGA1 GGTA1 GLB1L GLB1L2 GLI3 GLIPR2 GLUL GLYCTK GMPR GNA14 GNAO1 GNAS GNG7 GNPAT GOLM1 GOLT1A GPA33 GPBP1 GPC5 GPM6A GPR137B GPR78 GPRC5B GPRIN1 GPSM1 GRAMD4 GREM1 GRIA2 GRID2IP GRIK4 GRIK5 GRIN2B GRK5 GRM2 GRM4 GSC2 GSDMD GSDME GSE1 GSN GTF2F2 GTF2H3 GTF2IRD1 GTF3C1 GUK1 HABP2 HAND2 HCN2 HDAC4 HELZ HHAT HHIPL1 HIP1 HIPK2 HIVEP1 HIVEP2 HIVEP3 HK2 HLCS HMGCLL1 HMOX2 HNF1A HNRNPA1L2 HNRNPC HOXB3 HPN HPS1 HPS3 HS3ST3B1 HS6ST1 HSF1 HSPA12A HTR3B HTRA3 HYCC2 HYDIN IFFO1 IFFO2 IFT22 IGF1R IGF2BP2 IGFBP5 IGHMBP2 IGSF10 IGSF9B IHO1 IKBKE IL10RB IL12RB2 IL27RA IL34 IL4I1 IL6ST ILKAP IMMP2L INF2 INPP5D INPP5F INTS9 IP6K3 IPPK IQCE IQSEC3 IQUB IRF2 IRF4 IRX2 IRX4 ISG20 ITGA11 ITGA9 ITIH5 ITPK1 JAKMIP1 JAM3 JAZF1 JCAD JPH3 JUP KANSL1 KAZN KCNA4 KCNAB2 KCND2 KCND3 KCNG3 KCNG4 KCNH3 KCNIP1 KCNJ1 KCNK2 KCNN1 KCNQ1 KCNQ2 KCNQ3 KCNQ4 KCNT1 KCTD1 KDM4B KIAA0319L KIAA1217 KIAA1614 KIF17 KIF1A KIF1B KIF26B KIRREL2 KIRREL3 KLC1 KLF11 KLHL12 LAG3 LARGE1 LARP4 LCN2 LCP2 LDLRAD3 LGR6 LHPP LHX3 LHX4 LHX8 LHX9 LIF LIG1 LILRA6 LIMS1 LIPA LIX1 LMAN1L LMCD1 LONRF2 LOXL4 LPXN LRMDA LRP1 LRP11 LRP3 LRRC25 LRRC27 LRRC31 LRRC43 LRRC4C LRRC75A LRRK1 LSM12 LTBP1 LTBP3 LUC7L LUZP1 LY6K LYPD2 LYRM4 MACF1 MACO1 MACROD1 MAD1L1 MAD2L2 MAFG MAGI1 MAGI2 MAJIN MAML3 MAN1C1 MAP2K5 MAP3K13 MAP3K6 MAP3K8 MAP4K4 MAP6D1 MAPKAP1 MARCHF2 MARK3 MARK4 MAST3 MAST4 MBNL2 MBP MBTPS1 MCC MCF2L MDFIC MDN1 MECOM MED12L MED19 MEF2B MEGF6 MEIOC MEIS1 MEIS3 METRNL METTL24 METTL27 MGAT4B MGAT5B MGLL MGRN1 MICALL1 MICU2 MIPEP MIS18BP1 MIXL1 MKRN1 MLC1 MLLT1 MMD2 MMP23B MMP28 MN1 MOB2 MOB3A MOG MOGAT3 MORN1 MOV10L1 MPND MPO MPPED2 MRAS MRI1 MRPL24 MSH3 MSI2 MTA3 MTAP MTCL1 MTF1 MTHFD1 MTHFD1L MTHFR MTSS1 MUC4 MUC5B MUC6 MYADM MYBL2 MYG1 MYH11 MYH9 MYL5 MYLK MYO15A MYO1D MYO1E MYO5B MYO5C MYO6 MYO7A MYT1L NALF1 NANOS3 NARS2 NAT16 NBEA NCAM1 NCAM2 NCDN NCK2 NCOA5 NCOR1 NCOR2 NCS1 NDUFA10 NDUFS4 NECTIN2 NEK6 NEURL1B NF2 NFASC NFIA NFIB NFIC NFIX NIBAN2 NIBAN3 NINJ2 NINL NKAIN3 NKX6-1 NLRP6 NOCT NOD1 NOL9 NOMO3 NOTCH1 NPAS2 NPDC1 NPHP4 NPRL2 NPTX2 NR2F1 NR2F2 NR5A2 NRG1 NRG2 NRG3 NRP1 NRXN1 NRXN2 NRXN3 NTF3 NTM NTN1 NTRK2 NTRK3 NTSR1 NUP210L NXPH1 OAT OLFM2 OPCML OPRL1 OPRM1 OSBPL10 OSBPL1A OSR1 OTX2 P2RX1 P2RX4 P2RY6 PABPC1L PACS1 PACS2 PAFAH1B1 PAH PALLD PALM PALM2AKAP2 PAPPA2 PAQR3 PAQR5 PARD6B PARM1 PARP10 PARP3 PARVG PAX3 PAX9 PBX1 PC PCDH15 PCDHGA1 PCGF3 PCNX2 PCSK2 PDE10A PDE1C PDE2A PDE4C PDE9A PDGFB PDGFRA PDIA4 PDLIM4 PDPK1 PDXDC1 PDXK PDZD2 PEAR1 PEBP4 PEPD PER3 PFKP PHACTR3 PHACTR4 PHAX PHF21B PHF23 PHOX2B PHRF1 PI4KA PIEZO1 PIEZO2 PIK3CB PIK3CD PIK3R3 PIK3R5 PIK3R6 PILRB PIP4K2A PITX1 PITX2 PIWIL3 PIWIL4 PKD1 PKN2 PKNOX2 PLAT PLCL1 PLEC PLEKHA7 PLEKHB2 PLEKHF1 PLEKHG5 PLEKHG6 PLEKHH3 PLOD1 PLPP3 PLVAP PLXNA4 PLXNB2 PMEPA1 PMM1 PMS2 PNKD PNLIP PNMA2 PNPLA1 POU2F2 PPARG PPARGC1A PPARGC1B PPFIA1 PPFIA3 PPFIBP1 PPIP5K1 PPM1F PPM1J PPM1K PPP1CB PPP1R13B PPP1R14A PPP2R2A PPP2R2C PPT1 PRDM11 PRDM14 PRDM15 PRDM16 PRDM4 PRDM6 PRELID3A PREX1 PREX2 PRKAG2 PRKCA PRKCH PRKCQ PRKCZ PRKG1 PRKN PRMT8 PROS1 PRPH2 PRR20D PRRT1 PRRT4 PRRX2 PRSS3 PSAP PSD2 PSD3 PSMB7 PSPC1 PSPH PTDSS2 PTGER1 PTGR1 PTGS1 PTGS2 PTH1R PTK2 PTK7 PTPRH PTPRJ PTPRN2 PTPRO PTPRS PWWP2B PXDC1 PXDN R3HDM1 RAB10 RAB11FIP4 RAB31 RAB3B RAB40C RABGAP1 RABGAP1L RAD51B RAD9B RADIL RAI1 RALGDS RAMP1 RANBP17 RAP1GAP2 RAPGEF3 RARRES1 RASA4 RASA4B RASD2 RASGEF1C RASGRF1 RASGRF2 RASSF5 RASSF8 RAVER1 RBFOX1 RBMS3 RBP7 RBPMS RBPMS2 RCAN1 RCC1 RCC2 RCOR3 RERE RFX2 RGMA RGPD8 RGR RGS12 RGS20 RGS3 RHBDL3 RHOA RICTOR RIMBP2 RIN2 RIN3 RIPOR3 RIT2 RMI2 RMND5A RND2 RNF103-CHMP3 RNF11 RNF121 RNF130 RNF150 RNF166 RNF17 RNF170 RNF220 ROBO2 ROBO3 RPGRIP1 RPH3AL RPS24 RPS6KA2 RPTOR RRAGD RRAS RUBCN RUSC2 RXRA RYR1 RYR2 SAE1 SAFB SAMD1 SAMD11 SAMD4A SATB1 SATB2 SBNO1 SBNO2 SCN1B SCP2 SDCCAG8 SDHB SDK1 SDK2 SEC14L5 SEC61A1 SELENOW SEMA3D SEMA6A SEMA6C SEMA6D SENP2 SENP5 SEPTIN10 SEPTIN9 SERPINB8 SET SFI1 SFMBT2 SFT2D1 SGCZ SH2B1 SH2D4B SH3PXD2A SHANK2 SHC2 SHH SHISA4 SHISA5 SIAH1 SIL1 SIM1 SIN3B SIPA1L3 SIRPA SKI SKP2 SLC12A5 SLC12A7 SLC1A4 SLC1A7 SLC22A11 SLC22A14 SLC24A3 SLC25A33 SLC25A45 SLC29A4 SLC2A12 SLC2A3 SLC37A1 SLC38A1 SLC39A11 SLC4A5 SLC4A7 SLC7A2 SLC9A9 SLCO1B3 SLCO3A1 SLIT1 SLIT3 SMAD3 SMAD6 SMAD7 SMIM1 SMIM17 SMO SMOX SMYD3 SNAI1 SNTB1 SNTB2 SNTG2 SNX10 SNX6 SNX9 SORBS1 SORBS2 SORCS2 SOX17 SOX6 SP9 SPDEF SPHKAP SPIDR SPIRE2 SPNS2 SPOCD1 SPON1 SRC SREBF1 SRF SRGAP2C SRL SRSF5 SSBP3 SSPN ST13 ST14 ST3GAL3 ST3GAL4 ST6GAL2 ST6GALNAC3 ST8SIA3 STARD13 STAU1 STEAP1B STIL STIP1 STK10 STK24 STPG1 STX8 STYK1 SULF1 SULT1A2 SUN2 SUSD3 SVIL SYCP2L SYN3 SYNDIG1 SYNE1 SYNPO SYNRG SYT10 SYT7 TAB2 TACC1 TACC2 TAFA2 TAFA5 TAL1 TANGO2 TAOK3 TBATA TBC1D1 TBC1D22A TBC1D3 TBX1 TBX15 TBX21 TBX4 TCEA2 TCF12 TCF25 TCF3 TCF4 TCF7L1 TCHP TCP11L1 TEAD2 TEAD3 TECR TELO2 TENM2 TENM3 TENM4 TESPA1 TET3 TEX30 TFAP2B TFDP2 TGFB2 TGFB3 THOC1 THRA THSD4 TJP1 TJP3 TK2 TLE2 TLK1 TLK2 TLN1 TMBIM6 TMC1 TMC7 TMEFF2 TMEM107 TMEM131 TMEM131L TMEM163 TMEM177 TMEM201 TMEM229B TMEM232 TMEM236 TMEM259 TMEM40 TMEM63A TMEM92 TMF1 TNFRSF8 TNFRSF9 TNIK TNK2 TNRC6B TNS1 TNS2 TNS3 TOLLIP TOM1L1 TP53BP1 TPCN1 TPD52L2 TPST1 TPTE TRAPPC10 TRAPPC9 TRIM25 TRIM54 TRIP4 TRPC7 TRPM3 TRPM4 TRPV3 TSC22D4 TSPAN11 TSPAN16 TSPAN4 TTC28 TTC34 TTC7B TTF1 TTLL12 TTYH1 TUBA1C TUBB3 TVP23A TVP23C-CDRT4 TWIST2 UBASH3B UBE2K UBE4B UBLCP1 UGCG UMODL1 UNC13C UNC45B UNC5B UNC80 UQCC4 USP39 USP7 UST UXS1 VAV2 VCF1 VDAC1 VDR VEZT VGLL2 VIPR2 VSX2 VTCN1 VWA1 VWA3A VWA5A VWF WDFY1 WDR1 WDR27 WDR82 WFDC1 WNT6 WNT7B WSCD2 WWC1 XKR7 XRCC3 XRN2 XRRA1 XXYLT1 XYLT1 YWHAE ZBTB16 ZBTB37 ZBTB46 ZBTB7A ZBTB7B ZBTB7C ZC3H3 ZC3HAV1 ZEB2 ZFHX3 ZFP42 ZFPM1 ZFYVE21 ZFYVE9 ZGLP1 ZGPAT ZIC1 ZIC4 ZIC5 ZMIZ1 ZMYND8 ZNF232 ZNF263 ZNF274 ZNF331 ZNF385D ZNF395 ZNF398 ZNF423 ZNF521 ZNF536 ZNF578 ZNF587 ZNF589 ZNF595 ZNF606 ZNF613 ZNF618 ZNF653 ZNF664-RFLNA ZNF746 ZNF787 ZNF791 ZNF862 ZNF880 ZNF91 ZNF99 ZNRF1 ZNRF3 ZPLD1 ZSWIM5 ZYG11A
Column: supp_tables_ddaa033.xlsx-supp_table_2-Unnamed_24
Caption: reads and provided coverage for 3.6 to 3.7 million CpG sites in each sample (**Supplementary Table 1**)  Click here for additional data file

Paper: PMC7206852 (part 1 of 3)
